Paper: PMC5290353
Source: Rummagene, which extracts columns of genes from supplementary tables. Genes are given as human symbols even where the study used another organism, and not in the table's order.

Column: tp2016229x1.docx-2-Gene
Caption: Click here for additional data file
Genes (26): ADAMTS17 ADAMTSL4 CALCB CD163 CISH CLEC4D CLEC4G CYP1B1 GPR87 IL18R1 LOX LRG1 MARCO OSMR OTOG PLA2G2A PTX3 SERPINA3 SIGLEC12 SLC11A1 SLC1A1 SPOCD1 STEAP4 THBS1 TMEM260 TNFSF14

Column: tp2016229x1.docx-12-Gene
Caption: Click here for additional data file
Genes (31): AADACL4 ADAMTS17 ADSS1 CISH CXCL3 FAM131C FUOM GASK1B GEMIN8 GLS GOLT1A HBG2 HMGCS2 KIFC1 MT1A MT1X MYBPH PEBP4 PRKX RARRES1 RASL10B SEMA3G SERPINA3 SLC2A14 SPOCD1 SPON2 SULT1E1 SYTL5 TG TMEM106C WFIKKN2
